Paper: PMC9421583
Gene lists read by software from the paper's tables and supplementary files (Rummagene). Names were converted to human gene symbols, whatever the organism studied; row order is not kept.

Column: mmc2.xlsx-193923_2_supp_4769894_p8zfl0_su-GeneSymbol; mmc2.xlsx-193923_2_supp_4769894_p8zfl0_su-EnsGeneID
Caption: Supplementary Excel File S2
Genes (15): STAT5B UBR5 CIC ACVR2A ARID1A TENM4 HTR1F XIRP1 PHACTR4 TRMT10A PTGS2 KMT2C PLCG2 NFKBID TSNAXIP1

Column: mmc6.xlsx-IPA_upstream_regulation-2000-2021_QIAGEN_All_rights_reserved
Caption: Supplementary Excel File S6
Genes (149): TNFSF13B WNT5A IL4 EGF BMP4 CCL5 IL20 ANGPT2 TGFB2 GH1 PDGFC FGF10 FGF13 FGF21 IL22 DKK3 IL1A C5 FASLG CLEC11A TNFSF11 IL21 CXCL2 NOG GHRL CX3CL1 IL19 IL7 CD40LG PGF MDK IL27 VAV3 BMP6 INHA NDP AREG TNFSF10 NODAL CSF1 DKK1 FGF1 GAS6 CRH WNT1 KITLG EPO IL6 CCN3 IL12B GDF15 IGF2 NTF4 FGF19 CXCL1 CCL7 TIMP1 INHBB CCN2 NGF PDGFB IL33 TGFA CCN6 FAM3B IL2 JAG2 CSF2 IL12A WNT7A VEGFC GDF2 MST1 OSM LEP IL16 TSLP PF4 CCL18 GDNF BMP7 SPP1 IL11 MIF HDGF FGF3 FGF7 AGT IL32 CXCL8 NRG1 TGFB1 CXCL3 VEGFB CCL11 CTF1 PROK1 CCN5 LIF IFNG MSTN THPO IL1RN VEGFA CSHL1 WNT3A BDNF CNTF GRN IL17F IFNE GRP FLT3LG IL3 IL1B PPBP FGF16 IFNB1 IL15 IL5 CSF3 FGF8 INHBA CXCL12 IL18 BMP2 ANGPT1 FGF2 HGF IL13 IL9 NAMPT LEFTY2 TNFSF14 SCGB1A1 PRL JAG1 TGFB3 IL17A EDN1 CXCL10 HBEGF IGF1 TNF CCL2 TNFSF12 IFNA2 IL10 GDF9

Column: mmc6.xlsx-genes_involved_in_fibrosis-2000-2021_QIAGEN_All_rights_reserved
Caption: Supplementary Excel File S6
Genes (41): TIMP3 NID1 IGFBP2 SPP1 FN1 FGF2 ELN LTBP3 TGFB3 MMP14 IGFBP3 THBS1 LTBP2 EDN1 BGN PDGFB COL4A2 IL33 MMP9 TGFB1 IGFBP7 MMP8 ICAM1 IGF1 COL1A2 SPARC COL4A1 COL3A1 MMP2 MMP13 IL1A HGF TIMP1 COL1A1 TGFBR2 IGFBP4 DCN THBS2 IGFBP5 CCR5 FBN1

Column: mmc3.xlsx-Sheet1-2000-2020_QIAGEN_All_rights_reserved
Caption: Supplementary Excel File S3
Genes (14): CTNND1 NLRP6 SIRT1 TNFRSF25 CIC PIK3CG ARID1A STAT5B UBR5 SPON1 PTEN KMT2C ACVR2A CYBA
